Paper: PMC4573460
Gene lists read by software from the paper's tables and supplementary files (Rummagene). Names were converted to human gene symbols, whatever the organism studied; row order is not kept.

Column: ncomms9323-s3.xls-Downregulated-TBC1D9
Caption: Supplementary Data 2Genes regulated by both Dex treatment in TNBC cells and chemotherapy in breast cancer patients
Genes (98): SLC4A8, NAV3, TENT5C, PLEKHG3, JAG1, PTPRB, ITGA2, RBM24, ATP8B1, NKX3-2, ADAMTS6, KLHL3, NOCT, GPR68, RBM12B, MAST4, ITPRID2, CBX4, SMAD3, AP3M2, GALNT3, SIX4, GPRC5A, BBS5, RNASEL, ADORA2A, CITED4, KCTD13, FST, FCRLB, TMC5, MCC, CCND1, IL1RAPL1, STARD8, STC1, PNMA2, SH3RF1, NHS, NUAK1, TRIM45, PAK6, ATG16L1, NEDD4L, SPOPL, ZNF703, TNFRSF10B, TRIM25, FAM110B, ZNF175, ZNF827, TSKU, PLEKHA6, THAP6, C11orf68, LRATD2, STX1A, CHGA, GDF15, TIMP3, LSM11, TUFT1, SLC4A7, ERBIN, RAB11FIP4, FZD2, TLE3, NR2F2, RGMB, TTC5, DUSP4, DCLRE1A, SYNJ2, LIMA1, LONRF2, SLC20A2, CCDC85C, TNFAIP2, SBNO2, BHLHE41, NDP, NKX3-1, MYO5B, CXXC5, ABHD10, COL1A1, ZCCHC24, FCSK, MBLAC2, TFAP4, CHSY1, IER3, WT1, TLR5, PLK2, SIX1, TNFSF10, WNT4

Column: ncomms9323-s3.xls-Upregulated-SRGN
Caption: Supplementary Data 2Genes regulated by both Dex treatment in TNBC cells and chemotherapy in breast cancer patients
Genes (198): GJB3, TBC1D10A, ASS1, PITPNC1, VCL, BIRC3, LOX, RGS19, DHRS9, GCNT1, DNER, PITX2, SGMS1, JAK2, MAFB, KRT5, SYTL3, ZFP36, SAA1, DUSP1, DDIT4, GPR63, PDXK, RIPOR2, FOXA2, ZFAND5, NPR3, PRKX, FOXO1, ERRFI1, EPS8, RGS2, IL12RB2, CPM, NLRP3, LY6K, SIX2, RNF175, CNKSR3, HOPX, TPRA1, EDN1, ST3GAL6, ADAMTS9, NUMBL, CEBPB, PTGER2, ADAMTS7, XDH, F2RL3, ZDHHC9, JRK, KLF9, NBN, CLDND2, NEDD9, SAA2, GPSM2, PDGFRL, LAX1, FOXQ1, PLEKHG2, CAVIN2, EPSTI1, MGAT4A, SYT8, TP53I3, PLPP3, DKK1, PLIN2, TGS1, IRS2, GADD45B, CCNA1, S100P, SPSB1, TBX15, CDKN1C, PAG1, ANKRD1, DEPP1, PNMT, JPH2, KLF6, UBE2E1, FBXO42, IL1R1, EFNA4, FZD9, SERPINE1, MME, FLVCR2, TMEM64, MT1E, CDC20, GADD45A, ABTB2, TGFBR2, RIPK2, PKP2, CD109, CCDC107, LHX6, DENND2B, MAP2, PIM1, LHFPL2, BIN1, HS6ST1, MT1X, CDKN1A, SERPINF2, DPP4, AKAP12, FGD4, RASSF4, SP6, PAPLN, NFIL3, SLC7A7, PMP22, SNX8, UBC, ARHGAP20, TNFAIP3, HPGD, CEBPD, AMMECR1, TLR2, FPR1, OSR2, ARRDC2, KCNJ15, TH, RAB20, FKBP5, PPARGC1A, TFCP2L1, CCL20, ZFP36L2, C6orf132, PLEKHG6, ARMC8, CPEB2, MMP15, ANKRD35, ZNF114, PSCA, TMEM43, MT2A, VGF, FOXN3, GRAMD2B, AQP3, MT1M, RPRML, B3GNT5, PGM2L1, SNAI2, STOM, SGK1, SCEL, PDZD2, FRMD3, SLC46A3, EPB41L4B, TCAP, RNF144A, OGFRL1, PRICKLE4, DMBT1, EDN2, CALCRL, SIX3, KCNS1, DNAJB4, S1PR1, TMEM131L, DLK2, LBH, ANGPTL4, KLRD1, KRT7, SEC14L1, OSGIN2, SIK1, ALDH1A3, MCL1, ACSL1, PRRG1, FOXN2, ZBTB7B, PPP2CB, STAB2, C1orf54, CMKLR1, VSTM2L, UST
